Paper: PMC4308916
Source: Rummagene, which extracts columns of genes from supplementary tables. Genes are given as human symbols even where the study used another organism, and not in the table's order.

Column: 12870_2014_400_MOESM1_ESM.xlsx-Top500_increased_var_genes-Column_ICGC_Top_500_genes_with_increased_variability_in_U-CLL_in_the_ICGC_dataset_total_number_of_genes_analyzed_20_474
Genes (464): TTK WEE1 CEACAM8 ZFAND1 IFIT2 SSBP3 PHYH UGT2B15 KHDRBS3 KIFBP ZNF775 TRIM2 PTPRF MKI67 TSPO2 CDKN3 RFESD HMBS PPIL1 MYH10 MINPP1 RGS7 MOK KRT1 LHFPL6 IFI44L RADX TANC2 OLFM4 GYPE CDKN2C BEX5 ARL13B IRF4 STRADB ALDH1A1 ITGB5 TRIM10 SAMD7 PLEKHG1 SLC45A4 IFIT1B H1-5 TCN1 UBTD2 SDC3 CENPE TCTN1 BARX2 SDHD PDGFA APOH HES6 IL6R AARS1 CNRIP1 METRNL ZNF420 MYBL2 RBP4 RNF175 LARGE1 VSIG10 KBTBD12 RASD1 BLVRB TNFRSF4 BIK SLC4A10 DEPDC1B SLC25A37 TPM2 USP18 GINS2 RNASE3 SNX7 RNFT2 TRPM4 ANKRD50 FAM222A ACSL6 SLC22A4 COL4A3 MYLK GC SERPINB6 MCM4 CENPF LAG3 TIAM2 LACTB RPP25 CARS1 AZU1 PRKCA EPCAM STOM NKAPD1 ABITRAM HP HDAC9 FAM43A DMRTA1 ZNF200 PARD6A UGT2B17 FGG NFKB1 GYPB SLC12A7 CLIC2 KEL RHD PARP11 ARHGEF10 NUDT1 MYL5 DZIP3 MNDA TBXT TMED6 GAREM1 TNFRSF18 LEFTY1 NKX2-5 DNAAF2 HBM NPFFR2 ATP6V1C2 ARMCX1 CDCA4 GTF2IRD2 FGFR1 NKX2-3 CTAG2 SERPINB2 PDE8A LACC1 DTL SLC4A1 RHCE HTRA3 FARP1 UCHL1 NUCB2 FRMD4B KIF15 LMNA SFTPB SPAG1 APOL3 HEPACAM2 TCEAL9 MTMR11 MTSS1 CTSG IL40 RBBP8 YPEL4 TEX14 NFIA CD36 PTPRN2 SIK2 MYO10 GMPR APOC2 TSPAN33 PAX9 CTNNAL1 ANK3 INSR CCL2 DNASE1L3 WDCP LZTFL1 ZNF862 KCNG1 ATF3 NCKAP1 CDH2 GSN BPI BMP3 CA1 HBD C12orf60 THRB IL4I1 ZCCHC14 NETO1 EMP1 LMO7 CFAP210 MSLN TMEM231 TMOD1 NUSAP1 APOC3 CECR2 IGLL1 CEACAM6 RIPOR3 ARG1 MYL4 ZWINT GLDN ENTPD1 TIGD2 ADD2 PTHLH CHCHD4 GYPA TTC32 LRRC2 CENPW TPST1 TUBB8 NPAT TMCC2 KLHL42 BUB1 GTSF1L MICALL2 LRRC75B STAT4 TNFRSF12A C3 FMNL3 MSI2 SPTA1 ALAS2 WARS2 ORM2 DCAF12 ARG2 DAPK1 HEMGN CCNB1 SPAG4 MYO3A TUBG1 C6orf52 AGPAT4 AHSP ARHGEF9 RRM2 MRPS2 IFI44 GTF2IRD1 CLTRN HMGN5 EPB42 ZBED8L INSIG2 SOWAHC CNR1 FARS2 SAP30 RORB UBE2C FNBP1L IL2RA CLEC4G RALGDS MLLT3 TMEM88 CCNA2 AKR1C1 MAN1A1 SNCA KDM6B ZNF112 CRIP2 HBQ1 LTA4H MEST HOXC6 KCTD3 DIPK1B CDC6 BACE2 DNAJA4 ADH1B LDLRAD4 CPOX ZNF354B REXO5 MPO LMO2 TBCD LY86 IPCEF1 E2F8 IFIT3 TPX2 TTR CTSL NLRC3 SELENOM PCLAF NDFIP2 RETN TMEM244 CIBAR2 HES4 ATF5 PDIA5 PCBP3 SLC35F5 LRRC8C NDUFAF1 TFR2 TAL1 CORO6 KLF1 H1-0 GFI1B REXO2 DLGAP5 NINJ1 FBXO32 STK32B TPD52 SPINK2 AVIL TFDP2 CAV1 PLEK2 HBB MANSC4 SLC41A2 KANK2 KDSR ATP8B4 GEMIN6 ZNF667 LOC124903372 ELANE RRAD SAR1B CTSE UFSP2 CCNB2 TNFSF8 RHAG TGIF2 FECH SLC22A16 FGB RBMS3 UBE2T OSBPL5 ENKD1 RETREG1 ICOS DUSP4 SHCBP1 SLC43A3 GNG12 NCAPG TK1 CDK1 MYADM TYMS CEP43 PACSIN2 MBOAT2 ADD3 CKB SELL HJURP ALB SLC6A16 CEP19 APOA1 BEND7 MND1 HES1 SLC16A3 PLD5 CD38 UACA NPTX1 CHAC2 IL13RA1 DUSP26 DNTT ATM BEX1 STAG3 FGA AGO2 SMAD1 PIGX YES1 IL3RA NMB FEZ1 FCRL3 ST6GALNAC3 KIAA0232 NFE2 SELENOP ORM1 MAK NSUN7 MMP8 ETV5 CRK SOX6 IFIT1 CIMAP1C TXNIP KIF2C SLPI MLF1 ASPM SIRPA AICDA IL1R2 LECT2 CAMSAP2 AP1S1 NMU CCDC14 SPAG5 APOA2 TMEM156 ZCWPW1 ZNF189 MAP6 FCRL1 AURKB CNTLN SLC7A1 RGS12 SELENBP1 KIF23 KIF18A C1GALT1C1 COXFA4L3 TRIQK IFNLR1 KL PSMC3IP ZBTB16 GLIPR1 RRAS2 ZFP69B CRYBA4 KLK4 TOP2A TRAF3IP3 APOBEC3B COBLL1 MYO6 SKIL OASL SSX2IP EPHA4 KIF3A DPY19L2 ATOSB

Column: 12870_2014_400_MOESM1_ESM.xlsx-Top500_increased_var_genes-Unnamed_1
Genes (414): MED21 CHRNA1 HBG1 BCAT1 RYR1 LMO2 P3H2 MYLIP ASXL2 AOPEP PTPRK HACD1 EREG DENND5B NDUFA8 HBA2 CD36 PPP1R9A CSTA AICDA LY75 TRPS1 GLB1 ZEB2 IGSF3 DIP2C H1-0 BIRC3 CNR1 LILRB4 CBX1 FRMD4B SLC2A14 CYP2C8 SNCA ASPSCR1 SPTBN1 MIPEP NET1 TXNDC9 CASP4 MYL5 LRIF1 CREM P2RY14 ANXA1 PTGS2 GLRX GRB14 DNAJB14 AIDA DUSP26 SLC39A14 SERPINA1 HCAR3 NUP54 BCL2L1 RNF11 GSPT2 BCL11A FEM1C ARID4A SLC2A5 CXCL3 NAT1 ARHGAP5 RAB32 LAG3 CRTC3 STK32B CAMTA1 EPB42 SMN1 KRCC1 GMPR RAB29 H2BC5 FXYD6 KLF3 MPP1 BAG2 AACS CD14 UGT2B17 CPPED1 DNAJB4 KLHL24 ARMCX1 LGALS3 LYRM2 TVP23B HMGCR TVP23C C5AR1 ABCD3 RTN3 IFIT3 TRIM58 EMC6 EED ACTR5 PAX9 PLPP3 NFAT5 GSTA4 RGPD5 SLC6A16 C1GALT1C1 CA1 TGFBI FIP1L1 KMT5B CEP15 SLC4A1 METTL18 IQGAP1 DEPP1 ZNF35 IFIT2 NR4A2 TLR7 ZNF304 TSPYL5 USP18 RGPD8 ADA MAFB TENT5C CXCL8 KCTD12 SMCO4 RGS2 ELF2 ZNF571 ALAS2 FHL1 TRAPPC13 PLA2G4C L1TD1 SEPTIN10 PHYH FCGR1A MED17 TIMCC TRIM66 STK17B JUNB SACS ZNF232 PTCD2 OASL EPS8 COBLL1 ZNF573 BCL3 PDPN PANK2 ANP32E SSBP3 ATAD2 SERPINB2 METTL16 BDKRB2 GABPA EXOC5 ZNF222 KHDRBS3 GCOM1 ZNF667 EIF5A ENPP2 GSTM3 ABHD17B PPCS HBA1 RGPD1 CETN3 NFU1 RMI1 KCNJ2 SEC14L1 AKAP12 EIF5AL1 LDOC1 TRIM23 BOLA1 MXD1 CRIP2 AVIL IL3RA CFAP298-TCP10L MCM9 ADTRP BTG3 HBB ICAM4 SINHCAF G0S2 CFAP298 KLRF1 SCML1 SIDT1 SMC3 HSPA6 TNFRSF17 UGDH UBA6 SLC2A3 BACE2 MYO5C TWSG1 CCDC6 CD1C MRM3 RBMS1 S100A11 RIOX2 PALLD MYNN SCHIP1 BACH1 CDHR1 IFNG TGDS ZNF331 NUDT1 RBMS3 RAB31 IFI44L GPR183 SFTPB RGPD6 MED13L HILPDA CD58 CFD PER3 FANCF ZC3H4 ARB2A FBXO3 PLAC8 TMEM176B CCR2 ZNF281 CPVL SAMSN1 KIN AHSP MAP3K1 TPM2 GDF11 MEGF9 MIS18BP1 XK SH3BP4 VMP1 SAR1B HSF2 ZNF10 FCN1 PPP4R3A ULBP2 TYROBP RGS16 IFI27 RGPD4 CXCR5 PHACTR2 FARP1 MDM4 ABHD10 MAP3K7CL SIK1 ZFHX3 COL4A4 RBM48 ZBTB32 ANKMY2 MCTP2 H2AC6 ADAMTS6 RACGAP1 NT5E CAPG TBL1XR1 NRN1 NOD2 EPB41L2 PARP11 S100A10 MS4A6A PFKM TTC33 DENND5A LPL MGLL DUSP12 SLC2A6 SUCLA2 PKIA VCAN ELK3 MTSS1 TBC1D12 RNF5 ZBTB10 ROGDI PTPRF SETD6 DERL2 BRIX1 HCAR2 CYB5R2 CHUK PRKCA PXDC1 HBG2 RGPD3 AASDHPPT DBNDD1 XYLT1 INSR S100A9 ZNF318 BMERB1 IRF2 NAP1L2 CCDC59 RGPD2 MYBL2 ICAM2 IL7 DUSP6 GDE1 DCPH1 TBXT TMEM176A SOX11 CEACAM1 AXL TCF4 FZD7 HIBCH CBLL1 FLT3 TCTN1 SPRING1 HHAT TGIF1 TIMM8B ADAM8 ATXN1 CHORDC1 DHTKD1 H2BC4 RAB30 NECAP1 PSPH DCHS1 FRAT2 CXCL2 ZBTB16 S100A12 MTMR11 SELENBP1 CD302 MYLK IL6ST CPM SMN2 TAPT1 HBD FZD3 MSANTD2 IL13RA1 C2CD2 RRN3 COL4A3 ADD3 SPRY2 MAN2B2 TRPM4 LYSET LILRA4 TNFRSF21 CCDC154 MAP4K5 MAN1A1 CDC42BPB CTSZ HYOU1 KCTD9 IFI44 PSMG1 ZNF140 PHEX YES1 OPTN H2BC21 RGS7 CARF THAP12 MNDA CD72 BRWD1 ANGPT2 LTK IFITM1 SOWAHC RAPGEF5 EVA1B CAV1 NPTX1

Column: 12870_2014_400_MOESM1_ESM.xlsx-Top500_increased_var_genes-Unnamed_2
Genes (490): GMPR SLC22A4 CRELD2 COPB2 GABARAPL2 H1-0 SERPINB6 SOX11 IFIT2 TMEM33 CD38 PHB2 PLXNB3 LMO7 TPM2 ALDH1A1 LARP4 DRD5 PHACTR2 ACTR5 TRPM4 PLEKHB2 ARHGEF6 VEZF1 MINPP1 MX2 ARMCX1 LHFPL6 PAXIP1 ASPM DRP2 CGA GPATCH2 CCDC90B SLC12A7 FNBP1L TIMELESS KIF20A SELENOP OIP5 ZNF654 MKI67 NEMP1 TUBG1 PARD6A BABAM2 HOXC6 RARA EXO1 TMC5 CYP3A4 SYT11 COBLL1 UGT2B17 ADD2 IFI27 RNF14 LYSET AKR1C1 MDN1 SNCA MSRA KIF14 MCTP1 IFT22 CRK KIDINS220 ANKRD49 ABCD3 SMARCC1 CUL5 ZNF544 NARF RACGAP1 TCTN1 KHDRBS3 CDC25A BLZF1 BDKRB2 AASDHPPT FBXO34 POU2F1 PPP1R2 IFI44 XK GALNT2 PHF2 CBL INSR SLC2A5 IFI44L GALE CDH1 MCAT MDH1 NUBPL MTMR2 PUS3 GTF2H3 PTPRN2 LMBR1L ATOSB IRAK4 FADD SHB ODC1 SLC26A2 TPRKB SAR1B MSTO1 LOC124903372 CA3 ZNF200 ADD3 TNFSF8 DBNDD1 MPHOSPH10 API5 BFAR TNS1 MLLT3 EXO5 LARGE1 PEA15 IMMT TM9SF1 L1CAM RBMS3 VPS8 MTSS1 SLC16A3 RAB36 APPL2 MSLN RALY IPCEF1 COL4A3 NET1 SH2D4A HCFC2 SERPINB2 STAG3 LTBR CD36 NADSYN1 GFPT1 KNTC1 AHSP HBD THOC2 ZNF112 DRC4 PARP11 MFF SPAG16 CUL9 CNDP2 AICDA TSPYL4 RGS12 HBQ1 GSTA3 DEPP1 BANP MAN1A1 SPATS2 SERPINA3 NRBP1 GYPB BAZ2A GFOD2 NFIX KANK2 MYL4 REXO2 CDK1 KDM7A PACS1 ABLIM1 FOXC1 BLTP1 PPP2CB PHYH HACD3 SFTPB KMT2A PAPOLG ZW10 CYP1B1 RNFT2 PSMD10 STK32B SLC43A3 CPM IK ANKRD28 PDPN C1GALT1C1 SAXO6 CLCN3 KDM5B ZNF304 CEP43 GNG12 IL3RA IBTK PPA2 NCAPG RNF13 GIT2 ASB8 HEBP2 NPTX1 CTSL ABHD11 SLC2A14 GLRX2 NFU1 PLEK2 TBXT NEK3 PTPRE TCTN3 HBB ISG20 KRT1 FRMD4B PDIA5 TMEM123 ITGB5 ZMYM3 CENPF DHRS4 MRTFB DUSP26 BLVRB UCHL1 SERPINB8 CTNNA1 IFIT1 GTF2IRD2 SELENBP1 MIPEP NDUFS4 USP18 TBC1D22A CAMTA1 CNIH1 HHEX WDR3 RBPJ C2 NARS1 HSPD1 ENTPD4 ZNF146 DHRS4L2 SLC4A1 UPF3B USP46 EPB42 XPNPEP1 RLIG1 APEX2 AFF1 IFT52 SPRING1 NR2C1 GLIPR1 MRPL17 SNX7 MCM9 SEC22A CAV1 POLE2 LAMP1 ZBTB16 ROGDI UBE2E3 CCL2 NUDT1 ZNF160 IFIT3 APOA1 JRKL DMTN SDC3 BACE2 DZIP3 BMPR2 FDX1 ACVR1 BCL2L1 MYLK AOPEP OASL RRAS2 RGS7 NFE2 NMU ANP32E CDC20 HNRNPA1 RPL14 AARS1 SMC5 FAM216A ABCA1 RSAD2 ABCG2 GTPBP8 FARP1 MACIR TOLLIP PALB2 FRK TGIF2 NPAT ARL6IP4 TMED10 GET1 PRLH FECH TK1 DLGAP5 INSIG2 RMI1 MTMR11 DMAC2L BPNT2 FAM114A1 SPHK1 ORMDL2 CRYBA4 CASS4 SNRPD1 CACNB4 RETREG1 CTNS BCL3 AVIL SLC5A5 WDR45B CD48 NPLOC4 CRIPT CRIP2 DCAF16 ZNF189 GH1 BBOF1 KEL RRM2 TDRD1 KDM6B EXOC5 MBOAT2 KCNG1 IARS1 TLE2 TAF1B ZNF354A HMGN4 ARHGEF10 ST14 DCTN3 CHRNA1 ORC2 DTL MTA1 HILPDA DNAJB5 UGT2B15 ERLIN1 TCN1 SLC25A37 ATP2B1 IGFBP1 SLC2A6 RAB29 ALAS2 VPS9D1 CSTPP1 ABITRAM NKX2-5 SLC5A6 IL2RA ARHGAP32 EIF3I SOWAHC KCND1 RDX CAMSAP2 RPIA SPRED2 PAX9 SERGEF SLC6A8 TNFSF14 TIMM8B MYBL2 HP CCNA1 FGFR1 CD300C AACS LAG3 PUS7 TLCD3A CNIH4 GNPDA1 KCTD9 PNRC1 MNDA ICAM4 MBNL2 UFSP2 SMC4 TTC17 CA1 CCNB2 MICAL2 FANCL TBCD PGM3 FAM76A ATP13A3 OXTR PTPRM NKAPD1 MEST AGBL2 VRK1 HAUS3 YY1 GTF2IRD1 RPP25 CEP57 DCUN1D1 E2F6 PHF21A SSBP3 FAM193A TRIP13 DYRK2 CNBP FOXN2 COL17A1 ARHGAP22 TYMS ATP6V0A2 TRNAU1AP IL13RA1 YES1 CD58 CSNK1G3 CNR1 RASAL2 UBE2C GEMIN6 NFX1 REXO5 AFF3 DND1 SDHD TXNDC9 ZNF557 PER3 PRKCA PCLAF SLC6A16 SRP72 ASNS CCSER2 MERTK SH3BP4 SCYL2 BNIP3 ZNF667 MYL5 GEMIN2 PTPRF RFX1 CRIM1 ZFAND1 LMO2 TP63 INSM1 NR3C1 OAS2
